Paper: PMC13511108
Source: Rummagene, which extracts columns of genes from supplementary tables. Genes are given as human symbols even where the study used another organism, and not in the table's order.

Column: v1.xml-Table_4-Symbol
Genes (9): CD47 DPEP1 IFITM3 IFITM1 DSC2 CD82 RRP12 SLC27A2 GPRC5A
